Gene lists read by software from the paper's tables and supplementary files (Rummagene). Names were converted to human gene symbols, whatever the organism studied; row order is not kept.

Genes (17): DPF3, SMARCD1, ARID1B, PBRM1, BRD7, SMARCB1, SMARCD3, SMARCA2, SMARCA4, PHF10, SMARCC1, BRD9, SMARCC2, DPF2, SMARCE1, SMARCD2, ARID2
Column: 12915_2023_1730_MOESM1_ESM.xlsx-homology-Protein
Caption: Planarians possess orthologs of all essential subunits present in mBAF complexes (Fig. **1**)  Additional file 1. Planarian homologs for human BAF complex and corresponding RNAi phenotypes

Paper: PMC10589948
